Paper: PMC5725459
Source: Rummagene, which extracts columns of genes from supplementary tables. Genes are given as human symbols even where the study used another organism, and not in the table's order.

Column: 41598_2017_17817_MOESM5_ESM.xlsx-Sheet1-Unnamed_1
Caption: it was classified as a common gene (a total of 98 genes, Supplementary Table **4**)  Supplementary Table 4
Genes (19): ANAPC16, CLDN4, CLIC1, EHD2, FLRT3, HDX, KCNJ5, MKRN3, NKIRAS2, OR51G2, PDE7A, PMM1, PMM2, PNRC1, RPS8, SSTR5, TESC, TMEM229A, ZNF140

Column: 41598_2017_17817_MOESM5_ESM.xlsx-Sheet1-Unnamed_4
Caption: it was classified as a common gene (a total of 98 genes, Supplementary Table **4**)  Supplementary Table 4
Genes (15): EEF1G, HCRT, HSPA1A, KCTD13, LIN7A, MANBAL, MRPL27, PRR13, RND2, RPL39, SNRNP35, STAT5B, SV2B, VAMP5, ZKSCAN4

Column: 41598_2017_17817_MOESM5_ESM.xlsx-Sheet1-Unnamed_7
Caption: it was classified as a common gene (a total of 98 genes, Supplementary Table **4**)  Supplementary Table 4
Genes (41): ALX1, ATF4, BRI3, C1QL2, CCNB1, CHRM1, COPS6, DVL3, EHD2, EIF4B, ELOC, FBP1, FOXN3, FRS2, GPR173, HAS3, HCRT, HNRNPF, HOXA6, HSPA1A, IQCF5, MOB3A, OR10Q1, OR1L4, OR52J3, PRDX6, RAD23B, RASL12, RPL39, SCGB2A2, SDHB, SOX12, TNFRSF21, UQCC2, VAMP5, WBP11, WDR20, ZKSCAN4, ZNF140, ZNF404, ZNF524

Column: 41598_2017_17817_MOESM3_ESM.xlsx-Sheet1-Unnamed_1
Caption: SNPs compared to other dog breeds and related species (Materials and Methods, Supplementary Table **2**)  Supplementary Table 2
Genes (1122): A2M, AADACL3, AADACL4, AADAT, AATF, ABCA13, ABCA7, ABCA9, ABCB5, ABCC11, ABCC8, ABO, ABT1, ACACA, ACD, ACP2, ADAD2, ADAM12, ADAM15, ADAM21, ADAMDEC1, ADAMTS1, ADAMTS12, ADAMTS14, ADAMTS16, ADAMTS5, ADAMTSL3, ADAMTSL5, ADAR, ADCY7, ADGB, ADGRA1, ADGRB1, ADGRB2, ADGRE1, ADGRE2, ADGRG4, ADGRL1, ADGRV1, ADRB3, ADSS1, AFAP1, AFDN, AGAP3, AGT, AIRE, AKAP13, AKAP5, AKNA, AKR1B1, ALK, ALMS1, ALOX12B, ALPK3, ALX1, AMBRA1, AMIGO2, AMN, AMPD3, ANK2, ANK3, ANKAR, ANKMY1, ANKRD17, ANKRD22, ANKRD27, ANKRD53, ANKRD60, ANO7, ANO8, AP5Z1, APC2, APEX1, APLP2, APOA1, ARAP2, ARAP3, ARCN1, ARID3A, ARID3B, ARL9, ARMC12, ARMC5, ARMH4, ARPP21, ARRB2, ARSH, ASB9, ASCC3, ASCL2, ASH1L, ASMT, ASMTL, ATAD2B, ATAD5, ATF4, ATOSA, ATP12A, ATP13A2, ATP13A4, ATP5IF1, ATP6V0E2, ATPAF1, ATRX, ATXN1L, ATXN2L, AURKAIP1, AURKB, AVPR1B, AZIN2, B3GAT1, B4GALNT4, BAIAP3, BASP1, BAZ2A, BBLN, BBS12, BCAN, BCAT2, BDKRB1, BEGAIN, BEST3, BHMT, BICDL1, BICDL2, BICRA, BIN1, BLMH, BNC2, BORA, BPIFB1, BRCA2, BRD4, BRD9, BRI3, BSN, BTG4, BTN1A1, BUD13, C10orf90, C14orf180, C16orf95, C19orf12, C19orf44, C1QL2, C1orf116, C1orf167, C1orf56, C21orf58, C2CD4C, C5, C6orf132, CABLES1, CABLES2, CABYR, CACNA1G, CACNA1I, CACNA1S, CACNB1, CALCRL, CALD1, CALHM3, CALML3, CAMK4, CAMSAP1, CAND2, CAPN12, CAPN8, CASP6, CASS4, CBFA2T2, CBFA2T3, CC2D1A, CCDC13, CCDC142, CCDC146, CCDC149, CCDC177, CCDC18, CCDC184, CCDC27, CCDC57, CCDC73, CCL7, CCNT1, CD163, CD1B, CD1D, CD207, CD276, CD2AP, CD302, CD320, CD58, CDC25B, CDC42BPB, CDC42EP4, CDH11, CDH12, CDH17, CDH2, CDH26, CDH8, CDHR1, CDHR3, CDK15, CDK18, CEACAM1, CEL, CELSR1, CEP104, CEP131, CEP170B, CEP295NL, CEP57L1, CEP63, CEPT1, CERKL, CFAP107, CFAP210, CFAP221, CFAP36, CFAP410, CFAP46, CFAP74, CFAP77, CFHR5, CHCHD4, CHD9, CHDH, CHERP, CHGA, CHRM1, CHRNA4, CHRNA9, CHRNE, CHSY1, CIART, CLDND1, CLEC4F, CLIC6, CLMN, CLTCL1, CMKLR1, CNMD, CNTN1, CNTNAP4, CNTNAP5, CNTRL, COBLL1, COL15A1, COL18A1, COL5A3, COL6A6, COL7A1, COLGALT2, COPS7A, COQ9, COX18, CPAMD8, CPNE7, CRACD, CRACR2B, CREB5, CRTC3, CSF1R, CSMD2, CSNK2B, CTU2, CYB5R1, CYP1A1, CYP1A2, CYP2A13, CYP4F8, CYP4V2, DAB2IP, DAGLA, DAGLB, DCHS1, DCLK3, DCLRE1A, DDHD1, DDN, DDR1, DDX11, DDX55, DENND1A, DENND1C, DENND2C, DGKZ, DHRS11, DHTKD1, DHX38, DHX58, DIP2C, DIS3L, DISC1, DMKN, DNAH5, DNAH6, DNER, DOCK1, DOCK3, DOCK6, DOHH, DOP1A, DOP1B, DPP3, DPP8, DPPA3, DPYD, DQX1, DRC5, DSG1, DUOX2, DVL3, DYSF, E2F2, EBI3, ECH1, EEF1G, EHD2, EIF4B, ELANE, ELF3, ELOB, ELP4, ENPP1, ENPP2, EP400, EPGN, ERCC1, ERCC3, ERICH3, ESAM, ESYT1, ETAA1, ETNK2, ETV3L, ETV4, EXPH5, EYA3, F5, F7, FAM181B, FAM184B, FAM186A, FANCF, FANK1, FARP2, FAT4, FBN2, FBXO15, FBXO2, FBXO28, FBXO46, FBXO6, FCRL5, FETUB, FFAR1, FGD5, FGF5, FHDC1, FHOD1, FIBCD1, FIGLA, FIGN, FKBP15, FKBP8, FKBP9, FLCN, FLG2, FLNB, FMNL1, FMO4, FNDC1, FNDC11, FOSL2, FOXR1, FRAS1, FRMPD3, FRRS1, FRS2, FSCB, FSIP2, FSTL4, FTCD, FUT2, FXYD3, GAK, GALNT16, GALNT6, GALR1, GAS2L3, GCM1, GCNA, GDF7, GFI1B, GGA1, GGA2, GGN, GHDC, GIMAP2, GLB1L2, GLI2, GLIS1, GLT8D1, GNPTG, GOLGB1, GOLIM4, GOLM1, GPC5, GPLD1, GPR162, GPR37, GPR84, GPRASP1, GRB10, GRSF1, GSC, GSDMA, GSE1, GSN, GSTCD, H1-2, H2AC17, HACE1, HADHA, HAS3, HCRT, HDHD2, HEATR1, HEATR5A, HECA, HECW2, HELQ, HELT, HELZ2, HEMK2, HERC4, HFE, HGFAC, HIVEP1, HIVEP2, HKDC1, HMX3, HOMER3, HOXA6, HPN, HR, HRG, HSCB, HSD17B2, HSPA4L, HSPB9, HSPBAP1, HSPG2, HTR3A, HYCC1, HYCC2, IARS2, IER2, IER5, IGHMBP2, IGSF9, IKBKE, IL16, IL17D, IL27RA, IL4R, INF2, INHBC, INHBE, INPP5E, INSC, INSRR, INSYN2A, IPO11, IQCE, IQCF5, IQSEC3, IRS1, IRX2, IRX6, ISG20, ITGA7, ITGA9, ITGAE, ITGAX, ITPRID1, ITSN2, JMJD4, KANK2, KATNAL2, KATNB1, KCNA4, KCNK6, KCTD8, KDM6B, KHDC3L, KIAA0513, KIAA0825, KIAA1217, KIF17, KIF22, KIF26B, KIF2A, KLF3, KLHDC8A, KLHDC9, KLHL25, KMT2C, KMT2D, KNDC1, KNOP1, KRIT1, KRT27, KRT3, KRT5, KRT74, KRT76, KRT9, KRTAP16-1, KRTAP4-1, KTN1, LAMA1, LAMA4, LAMB4, LAMC2, LAPTM4B, LAT2, LCT, LDLRAD1, LDLRAD4, LDLRAP1, LGALS1, LGI2, LGI4, LGR4, LHPP, LIG3, LIMA1, LIMCH1, LIMD1, LLGL2, LMAN2L, LMO7, LMOD3, LMTK1, LNPEP, LONRF2, LPO, LRIT2, LRP1, LRP11, LRP4, LRRC4, LRRC47, LRRC7, LRRC74B, LRRD1, LRTM1, LSMEM1, LY9, LYL1, MACF1, MAML3, MAN2A2, MAP1S, MAP2, MAP3K4, MAP7, MARCHF4, MARF1, MBD4, MBOAT4, MCIDAS, MCU, MDC1, MDGA2, MED16, MEFV, MEGF6, MEGF8, MEIOC, MESD, MFGE8, MFSD6, MGRN1, MICAL1, MICAL2, MICALL2, MIIP, MIS18BP1, MISP, MKI67, MLLT6, MLPH, MMAA, MMRN2, MOB3A, MOGAT1, MORN1, MOXD1, MPEG1, MPHOSPH10, MPI, MPND, MPP4, MRC2, MRI1, MROH5, MRPL17, MRPL37, MRPS31, MRTFB, MTNR1A, MTTP, MUC17, MUC4, MUC5B, MXRA5, MYBBP1A, MYBPC2, MYCBPAP, MYD88, MYG1, MYH10, MYH4, MYLK4, MYO16, MYO5A, MYO7B, MYT1, MYT1L, NADSYN1, NBEAL1, NCAPD2, NCAPD3, NCAPH2, NDUFS6, NEDD9, NEIL1, NEMP2, NES, NEUROG3, NFASC, NFE2L3, NHLRC2, NIBAN3, NID1, NIPAL4, NISCH, NLN, NLRC3, NLRP1, NLRP14, NMB, NMS, NOP2, NOS1AP, NOX1, NRDE2, NRK, NRM, NSUN7, NT5DC1, NTRK1, NTSR1, NUDT17, NUDT6, NUP214, NWD1, OBSCN, OFD1, OGFR, OR10AD1, OR1K1, OR1L8, OR2A12, OR2A14, OR2A2, OR2W3, OR4C6, OR4S1, OR52K2, OR5D14, OR5K4, OR8B8, OR8S1, OSGIN1, OTOG, OTOP1, OTUD1, OTUD6B, OVGP1, OXER1, P4HA3, PADI3, PALM3, PAMR1, PAPPA, PAQR8, PARP14, PARP9, PASK, PAX5, PCBP3, PCCA, PCDH18, PCSK7, PDCD11, PDE11A, PDE5A, PDZK1, PECR, PER2, PER3, PGM3, PHF19, PHLDB1, PHLDB3, PHLPP1, PICALM, PIGM, PIGN, PITPNC1, PKD1L1, PKD1L3, PKDREJ, PKHD1, PKP2, PKP3, PLA2G3, PLA2G4A, PLB1, PLCD3, PLCH1, PLCH2, PLEC, PLEKHS1, PLIN4, PLK2, PLLP, PLPP6, PLSCR4, PLXNA3, PMEL, PNPLA4, PNPLA8, POLE4, POLR1E, POM121L2, POSTN, PPFIBP1, PPM1H, PPP1R12C, PPP1R1A, PPP6C, PPP6R1, PRDM10, PRDM12, PRDM15, PRDM5, PRG4, PRICKLE2, PRKCI, PRLH, PROC, PROKR1, PRPH, PRR33, PRRT4, PRSS35, PRSS55, PRXL2B, PSPN, PTGER1, PTH2R, PTPMT1, PTPN13, PTPRB, PTPRH, PUSL1, PYROXD2, QRFPR, QSOX1, RAB11FIP1, RAB11FIP5, RAB20, RAB3GAP2, RAC3, RAD50, RAD54L2, RADIL, RALGDS, RANBP17, RAPGEFL1, RASAL2, RASGRF2, RBM10, RBM20, RBM44, RBP3, RCSD1, REEP2, RFWD3, RFX1, RGS7BP, RILP, RIN1, RIOK2, RMND1, RNF169, RNF19A, RNF19B, RNF213, RNH1, ROBO1, ROBO3, RP1L1, RPAP1, RPL18A, RPL4, RPS6KA1, RRP15, RRP1B, RRP8, RRP9, RSPH3, RSPRY1, RTBDN, RTEL1, RTP4, RUNDC1, RUSF1, RWDD4, RYR3, SAAL1, SACM1L, SALL3, SAMD1, SAMD14, SAMD7, SCAF11, SCAND3, SCN10A, SCN2B, SCN8A, SCNN1G, SCUBE2, SDCCAG8, SDHB, SDK1, SEL1L3, SELENON, SEMA4D, SEMA6D, SEPTIN10, SERPINB13, SERPINB9, SERPINH1, SERTAD2, SEZ6L, SFTPC, SFTPD, SH3BGRL3, SH3TC1, SHANK1, SHANK2, SHE, SHOC1, SHOX, SHPK, SI, SIGIRR, SIPA1, SIX5, SLC15A1, SLC15A4, SLC1A5, SLC22A12, SLC22A16, SLC22A31, SLC25A13, SLC25A23, SLC25A33, SLC25A47, SLC27A3, SLC2A2, SLC2A4RG, SLC2A9, SLC36A3, SLC39A9, SLC3A1, SLC43A2, SLC44A3, SLC44A4, SLC45A1, SLC45A2, SLC46A2, SLC49A3, SLC4A5, SLC5A9, SLC67A2, SLC7A5, SLCO1C1, SLIT3, SMIM3, SMOC2, SMPD1, SMPDL3A, SMTN, SNAPC3, SNED1, SNX17, SNX19, SNX30, SNX32, SOCS7, SORBS3, SOX12, SOX17, SOX9, SPATA19, SPATA21, SPATA31F1, SPATC1L, SPECC1, SPEG, SPEM2, SPMIP8, SPN, SPRED3, SPRY2, SPSB3, SREBF2, SRGAP1, SRMS, SRSF10, SSMEM1, SSPN, SSTR3, STAB1, STAC3, STARD13, STK24, STK31, STRADB, STS, STXBP2, SULT1C3, SV2C, SYNE1, SYNE2, SYNE3, SYNJ1, SYT13, SYT17, SYT8, SYTL1, SYTL2, TACC2, TAF1C, TAMM41, TAPBPL, TAPT1, TBC1D1, TBX1, TBX19, TCERG1L, TCF20, TCHH, TCTA, TEAD4, TECPR1, TECR, TECTA, TENM4, TET2, TEX22, TF, TG, THADA, THAP10, THBS4, TLR2, TLR6, TM2D3, TM7SF3, TMC2, TMCC2, TMEM120A, TMEM132D, TMEM181, TMEM217, TMEM247, TMEM63B, TMEM71, TMPRSS11A, TMPRSS15, TMPRSS6, TMX1, TMX3, TNC, TNFRSF11A, TNFRSF9, TNFSF13, TNPO2, TNRC6B, TNS2, TNXB, TOGARAM1, TOM1, TOR3A, TPGS2, TPO, TPPP2, TPX2, TRAM1L1, TRAPPC2, TRAPPC9, TRIM10, TRIM29, TRIM3, TRIM34, TRIM38, TRIM44, TRIOBP, TRPM8, TSLIG2, TSPO2, TTBK1, TTC24, TTC38, TTLL11, TTLL12, TTN, TXNDC11, UBAP2, UBD, UBE3A, UCKL1, UEVLD, UGT2A3, UNC13C, UNC5CL, UNC80, UNCX, UNKL, UPB1, UPF2, USH2A, USP36, VAMP5, VARS2, VASH2, VCF1, VENTX, VEPH1, VPREB1, VPS13D, VSIG10L, VSTM2B, VWA3B, WBP11, WDR17, WDR3, WDR38, WDR86, WFDC1, WIZ, WNK2, WRN, WWC3, XG, XIRP1, XIRP2, XRCC3, XRCC5, XRCC6, YBX3, ZBBX, ZBED4, ZBTB34, ZBTB4, ZBTB46, ZBTB7C, ZC3H8, ZCCHC14, ZCCHC2, ZDBF2, ZFHX2, ZFHX3, ZFR2, ZFYVE28, ZKSCAN4, ZKSCAN8, ZNF283, ZNF311, ZNF341, ZNF366, ZNF382, ZNF385C, ZNF407, ZNF420, ZNF469, ZNF485, ZNF572, ZNF599, ZNF614, ZNF628, ZNF644, ZNF672, ZNF677, ZNF689, ZNF696, ZNF8, ZNF862, ZSWIM4, ZYX, ZZEF1

Column: 41598_2017_17817_MOESM9_ESM.xlsx-Tail-specific-Gene_symbols
Caption: proteins of the three extended protein sets based on interaction score (690, 669, and 79**8**)  Supplementary Table 8
Genes (71): ACKR3, ADORA1, ADRA2B, AGTR2, C3, C3AR1, C5, CCL19, CCL20, CCR10, CCR2, CCR4, CCR5, CCR6, CCR7, CCR8, CHRM2, CHRM4, CNR1, CNR2, CXCL10, CXCL12, CXCL16, CXCL8, CXCR1, CXCR4, CXCR6, DRD3, GALR1, GALR2, GNAT3, GPER1, GPR18, GPR55, GRM2, GRM3, GRM4, GRM6, GRM7, GRM8, HEBP1, HRH4, HTR1E, HTR1F, HTR5A, NPY1R, NPY4R, NT5C1A, NT5E, OPRK1, OPRL1, OXGR1, P2RY12, P2RY13, P2RY14, PDYN, PENK, PNOC, POMC, PPBP, PPY, RXFP3, S1PR1, S1PR3, S1PR4, SST, SSTR1, SSTR3, SUCNR1, TAS2R1, TAS2R3

Column: 41598_2017_17817_MOESM9_ESM.xlsx-Non-tail-specific-Gene_Symbol
Caption: proteins of the three extended protein sets based on interaction score (690, 669, and 79**8**)  Supplementary Table 8
Genes (152): ADRA1D, AGT, ANXA1, ARHGEF25, AVP, AVPR1A, AVPR1B, BCR, BTK, CASR, CCKAR, CHRM5, CTLA4, CYSLTR1, CYSLTR2, DNAJB1, EDN1, EGFR, EIF4G1, EP300, ESR1, F2R, F2RL1, F2RL2, F2RL3, FFAR2, FGR, FLT3, GAST, GCGR, GH1, GNA14, GNA15, GNRH1, GPR132, GPR17, GPR65, GPR68, GRK2, GRK5, GRM1, GRM5, GRPEL1, GRPEL2, GRPR, GTPBP10, HCK, HCRTR1, HCRTR2, HNRNPD, HRH1, HSP90AA1, HSPA1B, HSPA1L, IGF1R, IRF1, IRF9, JAK1, JAK2, JAK3, KITLG, KNG1, LCK, LEPR, LPAR1, LPAR2, LPAR3, LPAR6, LTB4R, LYN, MAPK1, MCHR1, MCHR2, MRPL2, NMB, NMBR, NMUR1, NMUR2, NPFFR2, NPSR1, NTS, NTSR2, OPN4, OXT, OXTR, P2RY1, P2RY10, PABPC1, PLCB1, PLCB2, PLCB3, PLCB4, PMCH, PRL, PRLR, PROK1, PROKR1, PROKR2, PSMA3, PSMA5, PSMA6, PSMA7, PSMA8, PSMB1, PSMB11, PSMB4, PSMB5, PSMB6, PSMB7, PSMB8, PSMB9, PSMC2, PSMC3, PSMC5, PSMC6, PSMD1, PSMD10, PSMD11, PSMD12, PSMD13, PSMD14, PSMD2, PSMD3, PSMD6, PSMD7, PSMD8, PSMD9, PSME1, PSME2, PSME3, PSME4, PTGFR, QRFPR, RACGAP1, RGS18, RGS2, SAA1, SIRT1, SOCS6, SOCS7, STAT1, STAT3, STAT5A, STAT6, TAC1, TACR3, TRH, TRHR, TRIO, TYK2, XCL1, XCR1
